Paper: PMC9801655 (part 4 of 4)
Source: Rummagene, which extracts columns of genes from supplementary tables. Genes are given as human symbols even where the study used another organism, and not in the table's order.

Column: 13578_2022_948_MOESM3_ESM.xlsx-Deletion_regions_in_CPCS2-9p21_2
Genes (741): PALM2AKAP2, LCN10, PTPDC1, FRRS1L, ANP32B, OR13C8, UBAP1, STPG3, AK8, FREM1, PLPP6, WNK2, LRRC8A, CAAP1, KLF4, KIAA1958, RAPGEF1, MAPKAP1, TRAF2, GARNL3, NCS1, NOXA1, OMD, RNF183, FCN2, FRMD3, SPATA31E1, SLC24A2, RABL6, CA9, RLN2, GBGT1, OR1Q1, CEP78, KLF9, KIF27, GOLM1, SHB, PABIR1, CARD19, NUTM2G, FAM120AOS, WDR5, PTPN3, STOML2, CNTNAP3B, ZNG1E, MOB3B, IGFBPL1, CNTLN, UNC13B, PPP3R2, CDK20, NUDT2, ZNF483, EDF1, NACC2, NANS, TMOD1, TZMP1, AK3, LAMC3, WHRN, TXN, GNG10, AOPEP, FNBP1, VAV2, TMEFF1, NUP188, CAMSAP1, ASPN, ASB6, IFNA5, CEL, FOXD4, RORB, TRPM3, TMEM268, TMEM38B, GNA14, CIMIP2B, UBE2R2, OBP2B, CCDC107, DPP7, PCSK5, ZDHHC21, QRFP, CIMIP2A, RAD23B, ZNF169, CCDC171, ANAPC2, UAP1L1, NSMF, KIF24, GRIN3A, ECM2, LCN8, PLIN2, RUSC2, ACER2, RIC1, IFT74, GALT, OGN, SIGMAR1, OR13C9, WDR31, GTF3C5, SETX, PAX5, PGAP4, NOL8, FSD1L, ERCC6L2, RNF20, SPATA31C1, PRDM12, LRSAM1, DENND1A, FKBP15, ERMP1, DNLZ, TLE4, TYRP1, LCN2, PPP6C, CCL19, SLC2A6, TMEM245, RGP1, DIPK1B, IFNA2, GSN, ZNF782, SUSD1, TOR2A, FRMPD1, PRXL2C, SPATA31D4, FXN, TTF1, SHC3, PGM5, FPGS, MAN1B1, PHF24, HMCN2, ZCCHC7, CNTFR, CRAT, CENPP, OR1K1, DNAI1, TJP2, IFNA16, PHF2, SLC25A25, RNF224, ARRDC1, OR1J2, MSANTD3, PTGES, PDCL, NOTCH1, ZNF462, CARNMT1, GADD45G, IFNA7, ZDHHC12, GLE1, CKS2, CCDC183, RNF208, PRKACG, SPAG8, SLC31A2, RABEPK, SH2D3C, ANGPTL2, ARPC5L, CTSV, TTC16, ENTPD8, MIGA2, NTRK2, SPAAR, STXBP1, MORN5, CHMP5, CYSRT1, ARHGEF39, RECK, TOR1B, EHMT1, SMC2, AMBP, SPATA6L, BAG1, ADAMTS13, COL15A1, CNTRL, RANBP6, HABP4, SMU1, OR13F1, CARD9, C9orf152, ENDOG, SPATA31D3, SPATA31C2, NEK6, OBP2A, PTBP3, PAXX, ZBTB5, OR13C3, FOXD4L4, APBA1, CD72, FUT7, OLFM1, ECPAS, FUBP3, FGD3, MUSK, PNPLA7, DOLK, NDUFB6, INSL6, KIF12, ABO, FOXB2, FCN1, TRMT10B, PTRH1, DNAJA1, TPRN, MSANTD3-TMEFF1, FANCC, GRHPR, UBAP2, NR4A3, SURF1, PRRX2, OR1J1, TBC1D2, SECISBP2, C9orf57, UCK1, GCNT1, ZER1, PSMB7, REXO4, CDKN2B, RCL1, NIPSNAP3B, RALGDS, NXNL2, OR13D1, STOM, NIBAN2, TRPM6, DMRT1, QSOX2, ZNF79, CDK9, STX17, CLTA, NPDC1, SLC28A3, BRD3OS, PSMD5, SAPCD2, VPS13A, TEK, KLHL9, COL27A1, ABHD17B, GLIPR2, CORO2A, ZNF883, C9orf78, SYK, NFIB, SPATA31A3, SHOC1, CACFD1, GPR21, TRMO, SLC27A4, C5, STRBP, OR1L3, AJM1, FOXE1, TOPORS, C9orf72, MRPL50, ALG2, CD274, RFK, ZNF618, SMC5, ZBTB26, SAXO1, OR1B1, PIERCE1, HRCT1, HDHD3, DOLPP1, SEC61B, ENTPD2, MRRF, RBM18, FOXD4L6, EXOSC2, FKTN, SVEP1, DBH, PUM3, TMEM215, TMEM203, PBX3, MED27, PRUNE2, PRRC2B, PTGR1, UBQLN1, GKAP1, BBLN, TAF1L, RFX3, HSDL2, TRUB2, GPR107, ABL1, C9orf85, AQP3, C8G, GBA2, JAK2, ST6GALNAC6, BICD2, HSPA5, PMPCA, FAM78A, CREB3, SURF4, CDK5RAP2, GDA, GNAQ, SPTAN1, DAPK1, STKLD1, NDOR1, TLN1, SMARCA2, MYORG, GOLGA2, SLC31A1, OR13C5, ZNF484, ZBTB34, ZBTB6, TOR1A, LCNL1, PSIP1, KANK1, IFNA4, IFNA21, SLC44A1, SPMIP6, GAPVD1, TEX10, FOXD4L3, MTAP, S1PR3, ELAVL2, ACTL7B, CTNNAL1, SEC16A, AUH, GABBR2, DNAJC25-GNG10, PLGRKT, CDC37L1, IFNA8, IFNW1, PTPA, BRD10, TOR4A, CDC26, AIF1L, RMI1, TRIM32, OR1J4, OLFML2A, SNX30, GALNT12, OR13J1, ANXA1, IFNA14, FANCG, OR1L4, PTPRD, CAVIN4, SET, TRAF1, SURF2, NDUFA8, ORM2, AGTPBP1, PRSS3, ODF2, MLLT3, UBAC1, DCTN3, ANKRD18B, ENTREP1, PTGES2, CCDC180, PPP1R26, KCNV2, NPR2, ZNG1F, GPSM1, TUSC1, SPATA31A1, COL5A1, TMC1, SLC71A2, KYAT1, TMEM252, TSC1, XPA, SLC35D2, CFAP77, NMRK1, CACNA1B, NTNG2, BRINP1, SARDH, SPTLC1, OR1L6, NR6A1, PAPPA, IER5L, ASS1, TTLL11, PAEP, TTC39B, ELP1, IPPK, MEGF9, PTGS1, WDR38, TAL2, ALDOB, ZNF367, USP20, CCIN, MAMDC2, AK1, RXRA, IFNA6, ZMYND19, ANKRD20A1, CYLC2, ALDH1B1, CLIC3, IFNK, DPM2, SNAPC4, ERP44, PKN3, BSPRY, PLAA, MED22, FOXD4L5, LMX1B, TMEM210, RAB14, NCBP1, CFAP95, FBP1, RGS3, RALGPS1, IL33, SCAI, LCN9, ACO1, CIZ1, ZNG1A, FAM163B, PLPP7, PHPT1, DIRAS2, RPL35, TMEM8B, OR2S2, ADAMTSL2, PSAT1, SPATA31A7, PIP5KL1, MSMP, SEMA4D, VCP, DMRTA1, TUT7, TNC, SPACA9, VLDLR, OR1N1, SOHLH1, MVB12B, IZUMO3, C9orf40, LPAR1, PTGDS, TPM2, ACTL7A, SH3GLB2, CEMIP2, ZFAND5, FBXO10, AGPAT2, LHX6, OSTF1, MPDZ, HINT2, NINJ1, KDM4C, EEIG1, INSL4, PDCD1LG2, TBC1D13, SPATA31A5, POLE3, FOCAD, NAIF1, ATOSB, DMRT3, NFX1, AQP7, FBXW5, LHX3, PTAR1, LURAP1L, SURF6, C9orf153, CDKN2A, BARX1, ZNF510, GRIN1, GTF3C4, TXNDC8, EQTN, EXD3, LRRC19, OR2K2, GLT6D1, LHX2, CCDC187, MAMDC4, HEMGN, IFNA13, C9orf50, DYNC2I2, ISCA1, DCAF10, IFNE, OR13C2, ST6GALNAC4, RIGI, TLE1, MRPS2, OR1L1, NFIL3, TESK1, ABCA1, ZBTB43, DNAJB5, PTCH1, ROR2, NUP214, DAB2IP, DENND4C, POLR1E, SPINK4, IDNK, FAM219A, NRARP, TUBB4B, CCL27, RPL12, INPP5E, SPATA31G1, MELK, OR1L8, RPP25L, ALAD, SLC46A2, FAM120A, DMRT2, LOC730098, NIPSNAP3A, ZNF189, CER1, DOCK8, ENG, FBP2, MYMK, ZNF658, LINGO2, TDRD7, OR13C4, GAS1, HSD17B3, LCN12, UHRF2, SPIN1, GNE, SLC34A3, UGCG, BRD3, NR5A1, DDX31, RPL7A, CFAP157, DNAJC25, SPOUT1, RLN1, ALDH1A1, SNAPC3, KCNT1, IL11RA, INVS, SPATA31F3, LCN6, C9orf43, GLIS3, RC3H2, ZFP37, IARS1, COQ4, IFNB1, EPB41L4B, ABCA2, INIP, CTSL, CERCAM, ARID3C, DCAF12, ANKRD18A, MRPL41, RNF38, RRAGA, HACD4, NAA35, CDC14B, APTX, LCN1, RABGAP1, SIT1, GFI1B, TMEM250, SPATA31D1, TOMM5, ENTR1, SWI5, HNRNPK, TGFBR1, NTMT1, GLDC, ENHO, TPD52L3, RASEF, FIBCD1, CCL21, BARHL1, NOL6, QNG1, SPATA31F1, CRB2, AKNA, PHYHD1, ASTN2, TLR4, DNM1, RPS6, TNFSF15, ATP6V1G1, BNC2, DMAC1, WASHC1, PIGO, IFNA17, SLC2A8, ABITRAM, IFNA10, LCN15, HAUS6, TSTD2, MLANA, SLC1A1, DPH7, NUTM2F, TMEM141, B4GALT1, SPATA31A6, PLPPR1, ORM1, OR1N2, SH3GL2, GGTA1, FAM221B, EGFL7, SLC25A51, ADAMTSL1, FBXW2, EXOSC3, TNFSF8, IFNA1, SUSD3, GOLGA1, PHF19, LRRC26, ANKS6, SSNA1, NELFB, TRIM14, OR5C1, PRPF4, BAAT, URM1, POMT1, CNTNAP3, PIP5K1B

Column: 13578_2022_948_MOESM2_ESM.xlsx-Sheet1-Unnamed_1
Caption: We collected 10 cuproptosis related genes according to Tsvetkov et al. Additional file **2**  Additional file 2: Table S1. List of copper-induced cell death-related genes. Table S2. Clinicopathological features of different subtypes in ccRCC
Genes (10): PDHB, LIPT1, MTF1, GLS, PDHA1, DLAT, CDKN2A, DLD, LIAS, FDX1
